Paper: PMC5915904
Source: Rummagene, which extracts columns of genes from supplementary tables. Genes are given as human symbols even where the study used another organism, and not in the table's order.

Column: v1.xml-Table_1-Hits
Genes (7): SLC18A2, TLL1, ANKRD55, RORA, COBL, ZNF626, PRTFDC1
